Source: Rummagene, which extracts columns of genes from supplementary tables. Genes are given as human symbols even where the study used another organism, and not in the table's order.

Genes (18): AIM2, BAK1, BAX, CASP4, CASP6, CASP8, GPX4, IL18, NAIP, NLRC4, NLRP1, NLRP6, NLRP9, NOD2, PLCG1, PRKACA, PYCARD, TNF
Column: fcell-09-779123.nxml--Gene
Caption: < 0.05. The results of the univariate analysis of these genes are shown in **Table 1**  Results of a univariate Cox analysis for differential PRGsTNFPYCARDPRKACAPLCG1NOD2NLRP9NLRP6NLRP1NLRC4NAIPIL18GPX4CASP8CASP6CASP4BAXBAK1AIM2

Paper: PMC8602351
